Paper: PMC5059781
Source: Rummagene, which extracts columns of genes from supplementary tables. Genes are given as human symbols even where the study used another organism, and not in the table's order.

Column: ncomms13131-s4.xlsx-Sheet1-Unnamed_1
Caption: Supplementary Data 3GSEA of YAP/TAZ signature
Genes (118): CCNB2 RRM2 ATAD2 IL6 CITED2 CPA4 UGCG HES4 TUFT1 HBEGF UBE2C PRC1 CPA3 NUSAP1 PHGDH CDCA7 IL7R UCK2 DLGAP5 LIMA1 TXNRD1 PCLO ASPM ADGRG6 TOP2A FBN2 CLDN11 LYAR GADD45B RGS7 NEXN EFEMP1 KIF20A AURKA OGFRL1 CTNNAL1 SH3BP4 RAB32 ALPK2 HJURP CCNA2 PEA15 DIO2 ELAPOR1 PKP2 ETS1 TK1 GPRC5A PPME1 AURKB CLDN1 SLC7A5 CEP55 UAP1 TGFB2 TRIP13 LYPD6B PSG4 ADAMTS1 CENPE KIFC1 PTGER4 KRT7 CDCA8 P3H2 MELK PRR16 TPX2 SPC24 LPAR1 BUB1 CDCA5 KIF23 OXTR PDRG1 RAD51AP1 CCN1 CAV1 FJX1 DDAH1 NOP16 PAWR NCAPG CAP2 GINS2 E2F2 BMP4 CDCA3 UCP2 S1PR1 PLAC8 KRT80 CENPA PALS1 STIL PSAT1 CCN2 CDC20 FMN2 CENPF TLE4 EDN1 KIF2C TYMS CCNF POLR3G CRIM1 COBLL1 ANLN TROAP CAVIN2 TENT5B NFIB AGTR1 PKP4 SLIT2 SACK1D CENPN

Column: ncomms13131-s4.xlsx-Sheet1-Unnamed_2
Caption: Supplementary Data 3GSEA of YAP/TAZ signature
Genes (111): TGFB2 KIF20A PALS1 RAB32 PKP2 PSG4 PTGER4 PRR16 CCNA2 TXNRD1 CENPE CENPA NUSAP1 TYMS CDCA3 COBLL1 CPA4 KRT7 ADAMTS1 KIF2C HES4 OGFRL1 PHGDH CAVIN2 KRT80 RAD51AP1 OXTR SLIT2 NEXN CDCA8 UGCG PCLO TPX2 TRIP13 LIMA1 ELAPOR1 CCN2 GADD45B P3H2 DIO2 PKP4 TENT5B CITED2 UCK2 PAWR RRM2 CTNNAL1 GINS2 CDCA7 AGTR1 TROAP PDRG1 CAV1 TUFT1 IL6 CCNB2 NFIB ETS1 PEA15 KIF23 IL7R UAP1 CDCA5 LYAR GPRC5A RGS7 AURKA ASPM CCNF CEP55 HBEGF UBE2C BMP4 ALPK2 PSAT1 DDAH1 STIL CRIM1 CLDN1 PPME1 EDN1 CPA3 PRC1 NCAPG ANLN FMN2 SH3BP4 SLC7A5 CENPF AURKB POLR3G KIFC1 CCN1 UCP2 E2F2 ADGRG6 FJX1 FBN2 SACK1D CAP2 PLAC8 CDC20 TLE4 BUB1 MELK TOP2A ATAD2 CLDN11 CENPN EFEMP1 TK1

Column: ncomms13131-s2.xlsx-Sheet1-Supplementary_Data_1_IMPACT_gene_list
Caption: Supplementary Data 1IMPACT gene list
Genes (230): ARID1A FGFR1 NPM1 VHL MPL TNFAIP3 NTRK1 ERG RICTOR MET SETD2 EPHB4 IRS2 ETV6 RET SOCS1 CBLB CRLF2 RB1 KDR TBK1 MTOR ESR1 MSH2 MYC DICER1 FOXL2 FGFR3 AMER1 IDH2 ERBB4 DNMT1 CHEK1 HRAS CYLD PTPRD PIK3R3 ALOX12B HMGA2 SDHB PTPRS EIF4EBP1 NCOA2 MAP2K1 ALK IRS1 NFE2L2 MEN1 TSC2 BCL6 GATA3 RAF1 TET2 PIK3CB TGFBR2 FAS CSF1R CTNNB1 CDK6 FGFR2 IKZF1 SRC CDKN2A AKT3 FBXW7 NRAS DNMT3A KDM6A ERBB2 TP63 EPHB1 PRKN RPTOR SMAD4 CDC73 MAP2K2 MAP2K4 GSK3B ATM NFKB2 EZH2 BRCA2 SMO NFKB1 TMPRSS2 CDK8 ABL2 YAP1 SUFU EGFR CDH1 JAK2 BIRC2 SMARCB1 IGFBP7 SMARCA4 BRAF MSH6 RUNX1 PREX2 MAP3K8 SOX2 JAK1 TENT5C DDR2 CDKN2C GNAQ ASXL1 MCL1 TSC1 PAX5 KMT2C MLST8 FGFR4 HDAC2 NOTCH4 NTRK3 CREBBP PLK2 KMT2D PDGFRA ATRX MYCL CCNE1 AR PTEN PIK3CA MITF NF1 TERT PBRM1 NOTCH2 MAGI2 AKT2 ETV1 REL KLF6 KMT2A PRKAR1A PIK3CG HIF1A JAK3 ERBB3 EPHA3 GNAS EPHA6 EPHB6 MDM2 YES1 SPOP PIK3R1 NOTCH3 EPHA8 LDHA APC KIT CHEK2 GRIN2A MDM4 CDK4 FLCN PNRC1 CRKL AURKA EP300 PHOX2B INSR LGR6 GOLPH3 DAXX PKM GATA2 TEK FLT3 RARA EPHA5 BRCA1 NTRK2 IGF1R PTPN11 TET1 TOP1 PRKCI CBL ABL1 BAP1 GATA1 PIK3R2 DIS3 FH SHQ1 NF2 CCND1 JUN IDH1 DNMT3B CBLC PIK3C2G KRAS ARAF STK11 CEBPA PDGFRB IKBKE CARD11 CD79B FLT1 TP53 PTCH1 GNA11 TSHR KDM5C CDC42EP2 PAK5 BCL2L1 ARHGAP26 CDKN2B HSP90AA1 WT1 HNF1A MYB PIK3CD NOTCH1 MLH1 PARP1 MYCN NKX2-1 EPHA7 AKT1 KEAP1

Column: ncomms13131-s3.xlsx-Recurrent_mutations-Unnamed_2
Caption: Supplementary Data 2Mutations detected by IMPACT sequencing
Genes (29): CHEK2 RPTOR EPHA6 SMARCB1 KMT2A SUFU KMT2D FH KDM6A PRKN ATRX PBRM1 SETD2 IRS1 GNAS NF2 NOTCH2 BAP1 PTPN11 TP53 MTOR MLST8 TSC1 TSC2 KMT2C RICTOR DNMT3A PTEN KLF6

Column: ncomms13131-s3.xlsx-All_mutations-Hugo_Symbol
Caption: Supplementary Data 2Mutations detected by IMPACT sequencing
Genes (78): RICTOR KMT2C MDM2 SUFU RPTOR PTPN11 DNMT3A ABL2 AR BRAF TSC2 TET2 IRS1 CRKL YAP1 KEAP1 GNAQ PTPRS BIRC2 GNAS PIK3R1 RET KDM6A EP300 SETD2 NOTCH2 VHL ABL1 SHQ1 CREBBP CARD11 BRCA2 MITF ATM NOTCH3 ERBB4 SMARCB1 MET PIK3CA EPHA5 NF2 NOTCH4 CTNNB1 MLST8 FGFR3 KMT2D RUNX1 PBRM1 PDGFRB DIS3 TP53 RB1 DNMT1 CSF1R TET1 TGFBR2 ATRX NOTCH1 CDK6 TSC1 CHEK2 JAK3 PTEN NTRK1 KLF6 FLT3 FH ALOX12B BAP1 MED12 PRKN CDH1 ARID1A MTOR EPHA6 KMT2A SMAD4 CCNE1
